Gene lists read by software from the paper's tables and supplementary files (Rummagene). Names were converted to human gene symbols, whatever the organism studied; row order is not kept.

Genes (18): TRIM11, TRIM14, TRIM17, TRIM27, TRIM29, TRIM36, TRIM38, TRIM39, TRIM40, TRIM44, TRIM46, TRIM48, TRIM50, TRIM59, TRIM6, TRIM65, TRIM69, TRIM72
Column: CAM4-13-e7472.nxml-TABLE_1-K48_only

Genes (13): MID1, TRIM13, TRIM15, TRIM24, TRIM32, TRIM33, TRIM34, TRIM45, TRIM54, TRIM56, TRIM67, TRIM68, TRIM8
Column: CAM4-13-e7472.nxml-TABLE_1-Unnamed_4

Genes (17): MID2, TRIM16, TRIM21, TRIM22, TRIM23, TRIM25, TRIM26, TRIM28, TRIM3, TRIM31, TRIM35, TRIM37, TRIM4, TRIM41, TRIM47, TRIM5, TRIM7
Column: CAM4-13-e7472.nxml-TABLE_1-Unnamed_8

Genes (14): GATM, MID1, TRIM13, TRIM21, TRIM24, TRIM28, TRIM31, TRIM35, TRIM39, TRIM44, TRIM58, TRIM59, TRIM62, TRIM63
Column: CAM4-13-e7472.nxml-TABLE_3-Name

Paper: PMC11252664
